Paper: PMC10582297
Source: Rummagene, which extracts columns of genes from supplementary tables. Genes are given as human symbols even where the study used another organism, and not in the table's order.

Column: mmc1.docx-0-ABCB1_MDR1
Caption: Multimedia component 1
Genes (54): AKT1, BRCA1, BIRC3, AXL, BAK1, BLM, BRD4, CCND1, ATM, BAX, BTK, CD74, ALDH2, AR, ATRX, BRIP1, ASCL4, ATR, ADH1B, BCL2, CASP8, ARID1B, AMER1, CCNE1, ASXL1, ARID2, ADGRB3, ARAF, BCR, ARID1A, AKT3, AKT2, AURKA, ARID5B, CBLB, B2M, ATIC, BAD, APC, AIP, BRCA2, BMPR1A, CDC73, ATF1, CDA, ALK, AXIN2, CBL, BRAF, CDH1, BARD1, BTG2, BAP1, BUB1B

Column: mmc1.docx-0-CKD12
Caption: Multimedia component 1
Genes (51): EIF1AX, DHFR, DICER1, DUSP2, CDKN2C, EPAS1, CYLD, CHEK1, DNMT3A, CEP57, CREBBP, DPYD, EPHA2, CYP19A1, ERBB3, CSF1R, EPCAM, EPHA3, CTNNB1, CDKN2A, CHD8, DLL3, CHEK2, EP300, CYP2A7, ERBIN, CYP3A5, EGFR, CTLA4, EPHA5, CYSLTR2, CUX1, CDKN2B, CDKN1C, ERCC1, CTCF, CUL3, CDK8, CEBPA, CHD4, DOT1L, DENND1A, CDKN1B, CYP2D6, CYP2A13, ERBB4, CXCR4, CDK6, DAXX, DDR2, CRKL

Column: mmc1.docx-0-ERCC2
Caption: Multimedia component 1
Genes (59): FLT3, GATA6, HNF1B, ESR1, FANCC, HGF, ERCC5, ERCC3, GNAS, GATA3, ETV1, FANCE, FGFR3, FAT1, GSTP1, EXT1, ETV6, GATA4, HLA-A, GSTM4, FGF19, FANCF, ERCC4, FOXA1, GRIN2A, HDAC2, ETV5, FANCD2, FANCA, FBXW7, FANCM, GATA2, GATA1, GRM3, FANCG, GRM8, HNF1A, HDAC9, FOXP1, EWSR1, GSTT1, EXT2, FOXL2, FH, FRG1, GNA11, FGFR4, FGFR1, ETV4, EZR, FLCN, HRAS, EZH2, FLT4, GNAQ, FANCI, GSTM1, FGFR2, FANCL

Column: mmc1.docx-0-IDH1
Caption: Multimedia component 1
Genes (53): IL7R, MED12, IRF2, KMT2B, KITLG, IKBKE, MEF2B, MRE11, LZTR1, MLH3, MDM4, IFNA6, IFNGR1, JAK3, LHCGR, KRAS, AFDN, IFNG, KIT, MITF, LYN, IFNGR2, MET, IGF1R, LRP1B, JARID2, KMT2C, MAX, MECOM, MAP2K4, MAP3K1, KIF1B, IDH2, MSH2, KLLN, MDM2, IFNE, JUN, MEN1, JAK2, IKZF1, KDM5A, JAK1, MPL, MLH1, INPP4B, MLLT3, MLLT1, MCL1, IFNB1, MAP3K4, LMO1, MGMT

Column: mmc1.docx-0-MSH6
Caption: Multimedia component 1
Genes (57): NOTCH2, POLD3, MYC, NCOR1, PGR, PDGFRB, NTRK1, MTOR, PLK1, NRG1, PARP1, POLD1, MYCL, NBN, PAX5, PIK3R2, PMS1, MYCN, NF2, PKD1, NFKBIA, NRAS, MYH9, NFE2L2, PMS2, PDGFRA, MUTYH, PBRM1, NF1, MTHFR, NAT1, PIK3C3, PKHD1, PIK3R1, PRKN, NKX2-1, PLCB4, NOTCH3, NTRK2, PARP2, NPM1, PALLD, PHOX2B, PALB2, NUTM1, PIK3CD, NSD1, PAK3, POLE, POT1, MYD88, NOTCH1, NQO1, POLH, PIK3CA, NTRK3, PLAG1

Column: mmc1.docx-0-PPARD
Caption: Multimedia component 1
Genes (60): PRF1, SETD2, SMAD2, RUNX1T1, RELN, SMAD3, RHOA, PTCH1, SDHA, SMARCB1, SKP2, RAD51C, SMAD4, PRKDC, RARA, SLC34A2, RAF1, SMARCA4, RAC1, RET, PTK2, RUNX1, ROS1, SETBP1, QKI, RARG, RECQL4, PRSS1, SMAD7, RNF43, SBDS, PREX2, RAD51B, RAD54L, RAD51, RB1, RPTOR, PTPN13, SDHB, PTEN, RAC3, SDC4, RAD51D, SDHC, PRDM1, SEPTIN9, RAD50, SDHD, SLC3A2, RRM1, PRKACA, RASGEF1A, PRSS3, SF3B1, PPP2R1A, RICTOR, PRKCI, SGK1, PRKAR1A, PTPN11

Column: mmc1.docx-0-SMO
Caption: Multimedia component 1
Genes (57): TNFSF11, STAG2, TNFRSF19, TOP1, SRSF2, TEK, TSHR, WAS, XRCC1, TNFRSF11A, TMEM127, SPRY4, TPMT, VAMP2, XRCC2, ZNF217, TERT, THADA, U2AF1, TNFRSF14, TAP2, TEKT4, SOS1, WT1, YAP1, TSC2, SOCS1, TNFAIP3, XPA, TMPRSS2, STAT3, STK11, SRC, WRN, STMN1, SUFU, TACC3, ZNF703, SRY, SOX2, TUBB3, XPC, SPOP, TP53, TOP2A, UGT1A1, SPRED1, TP63, TYMS, TGFBR2, TSC1, TET2, VHL, TTF1, VEGFA, CCN6, TAP1
